Paper: PMC12578389
Gene lists read by software from the paper's tables and supplementary files (Rummagene). Names were converted to human gene symbols, whatever the organism studied; row order is not kept.

Column: jci-135-195929-s160.xlsx-1D-Human_Gene
Genes (58): INPPL1, STIM1, NDUFC2, RAB6A, TRIM5, TRIM34, MYO7A, KCTD21, INTS4, CAPN5, GDPD5, LIPT2, PPME1, SERPINH1, RELT, SLCO2B1, FAM168A, USP35, CLPB, PAK1, SPCS2, NUMA1, NUP98, C2CD3, FCHSD2, RRM1, AQP11, RPS3, RHOG, TRIM68, UVRAG, UCP2, RNF169, RSF1, POLD3, TRIM21, PGM2L1, ARAP1, ATG16L2, NARS2, STARD10, GAB2, MRPL48, P2RY6, ALG8, CLNS1A, PGAP2, IL18BP, ACER3, ARRB1, DGAT2, P2RY2, NEU3, PDE2A, TRIM6, KCNE3, RNF121, ARHGEF17

Column: jci-135-195929-s160.xlsx-4A_B_C-Detected_Protein
Genes (7): DNMT3B, GAB2, GRB2, DNMT3A, CBL, NPM1, PTPN11

Column: jci-135-195929-s160.xlsx-S5G-K-Protein
Genes (5): PIK3CB, PIK3R1, GAB2, PIK3CD, PI4KA
